Source: Rummagene, which extracts columns of genes from supplementary tables. Genes are given as human symbols even where the study used another organism, and not in the table's order.

Genes (10): GAPDH, PDK1, SLC2A4, LDHA, SLC2A1, HK2, PKM, HES1, HIF1A, LDHB
Column: 41420_2023_1707_MOESM1_ESM.docx-0-Gene_Name
Caption: from each patient. Detailed clinicopathological information of CRC patients is provided in Supplementary Table **S1**  supplementary information

Paper: PMC10643658
